Paper: PMC12518275
Gene lists read by software from the paper's tables and supplementary files (Rummagene). Names were converted to human gene symbols, whatever the organism studied; row order is not kept.

Column: Table1.xlsx-HDAC_orthologs-Unnamed_1
Genes (11): HDAC1 HDAC10 HDAC11 HDAC2 HDAC3 HDAC4 HDAC5 HDAC6 HDAC7 HDAC8 HDAC9
